Gene lists read by software from the paper's tables and supplementary files (Rummagene). Names were converted to human gene symbols, whatever the organism studied; row order is not kept.

Genes (9): ANPEP, CD19, CD2, CD33, FUT4, ITGAE, KIT, MME, PTPRC
Column: 13256_2023_Article_4270.nxml--Marker
Caption: was determined with flow cytometry on bone marrow and showed an aberrant expression of CD**1**  Results of immunophenotyping of the patientCD117CD15CD13CD33CD19CD22cCD20CD10CD3sCD2CD103HLADRPTPRC

Paper: PMC10714495
